Paper: PMC7760831
Source: Rummagene, which extracts columns of genes from supplementary tables. Genes are given as human symbols even where the study used another organism, and not in the table's order.

Column: cells-09-02573.nxml--Gene
Caption: most with more than three sgRNA (in the table: last column—pos/goodsgrna). As displayed in **Table 2**  Top 24 CRISPRa library enriched sgRNA upon TMZ treatmentMSANTD3NFE2L2GCLMHDAC4UBE2E3GDNFEXTL3USP46GNASBOKFZD6ABHD17CABCC3CERS4POLK
Genes (15): ABCC3 ABHD17C BOK CERS4 EXTL3 FZD6 GCLM GDNF GNAS HDAC4 MSANTD3 NFE2L2 POLK UBE2E3 USP46

Column: cells-09-02573-s001.xlsx-Table_S1-Table_S1_List_of_CRISPRko_library_enriched_genes
Caption: Click here for additional data file
Genes (229): AAR2 ABCA13 ABCB11 ABCC2 ABCG4 ACOT11 ACTMAP ACY3 ADORA3 ADRA2C AGR3 AKT1S1 AMMECR1L BEST1 BMP5 BSX BTRC C1QTNF2 CA7 CACNA1S CALB2 CAMK1 CAMK2A CBLN2 CBX5 CCDC12 CD40LG CDK2 CDSN CELF5 CFAP141 CFAP47 CFB CLCA2 CLMB CNTNAP4 CSAD CYP8B1 CZIB DAZL DCAF13 DCAF17 DCLK1 DEFB127 DISP1 DNAJB12 DNAJC10 DPYSL5 DTD2 EDARADD EFNB3 EIF2AK2 ELMO1 ELOA EXOC2 EXOSC7 F12 FAM187B FGF17 FOLH1 GABRG1 GABRG2 GALNT7 GH1 GNG12 GPRC5C GRIN2B GRM6 GRM7 GZMH HGFAC HIGD1C HMGXB3 HNRNPA3 HOXB2 HSF2 HTR3C HTRA2 HYI IGBP1 IGFBP1 IKBKE IL17RD IL25 INIP IQCF5 ISOC2 ITIH4 IVL JMJD1C KIAA1217 KIAA1549L KIF12 KIF5B KLF11 KRT18 KRT4 KRT7 KRTAP21-2 KRTAP6-3 KRTAP9-3 KRTAP9-8 LAMP3 LEFTY1 LRRC8B LYNX1 MACF1 MACROH2A2 MANBAL MBNL2 MBOAT4 METTL5 MIB1 MINK1 MLH1 MORN3 MSH2 MSH6 MSL1 MTMR8 NAP1L2 NFIL3 NIPAL4 NRXN1 NRXN3 NSFL1C OMA1 OPN1LW OPN5 OR10H5 OR51E2 OR5V1 OR6C70 OR8J3 OTOP1 OXR1 PAN2 PBX3 PCDHB12 PCDHB14 PCDHGB3 PCLO PDE9A PDSS2 PER1 PER2 PIK3CG PJA2 PLA2G2F PLEKHA6 PLPBP PMS1 PMS2 POTEH PPFIBP2 PRDX3 PRKACB PRKAR2B PRKCB PRRC2B PRRX1 PRSS22 PTCH2 RAB4B RAE1 RAI14 RASL11A RASSF8 RAVER1 RCAN2 REP15 RGL4 RORB RSPH1 RSPO1 RTL3 RTL8A RUNX1 SEMA4G SERTAD3 SESTD1 SHE SIVA1 SLAMF7 SLC51A SLC9C1 SLCO1C1 SLPI SMARCAD1 SMPD2 SNX10 SOFU1 SOHLH2 SPAST SPATA17 SPATA46 SPX SSMEM1 STYXL1 SUFU TAFA5 TEX44 TFDP2 TGIF2LY TMCO4 TMEM52 TMEM72 TNIP2 TP53INP1 TRADD TREML4 TTC22 UBE2W USPL1 WDR31 ZBTB11 ZBTB21 ZBTB6 ZC2HC1B ZFP64 ZMAT2 ZNF223 ZNF224 ZNF626 ZNF836 ZNF846 ZNF90 ZP4 ZZZ3

Column: cells-09-02573-s001.xlsx-Table_S2-Table_S2_List_of_CRISPRa_library_enriched_genes
Caption: Click here for additional data file
Genes (269): ABCC3 ACACA ACSS1 ACTN3 ACTR6 ADAMTS19 ADAP1 ADGRB2 APC2 APOBEC3G ARAP2 ARHGDIA ARHGDIG ARL16 ARL4C ARRDC2 ASIC1 ATAD2B ATP5F1E ATRAID AXIN1 B3GALT6 B4GALNT4 BAHCC1 BAMBI BCAP31 BMPR1A BOK BRD10 BRD7 BTG1 CABLES1 CAMKK1 CASP3 CCNA1 CCNQ CD177 CD82 CDK2AP1 CELF2 CELF5 CELSR1 CERS1 CERS4 CFAP77 CGREF1 CINP CISD1 CLIC4 CLIP1 COL3A1 COMMD5 COPS9 COX4I1 CPEB1 CPNE2 CPSF3 CSDC2 CSPG4 CSRP2 CTNNA2 CTNNB1 CTR9 CTTNBP2 CYTH1 DAZL DCHS1 DEK DHFR2 DNAJB6 DOCK5 DPYSL2 DPYSL5 DRC2 ELK3 EMID1 ENAH EPHB2 ERBIN ERCC1 EXD3 EXOSC7 EXTL3 FAHD2A FAM110C FAM120B FAM3C FARS2 FBH1 FBXL13 FBXO11 FBXO5 FGFRL1 FLT4 FZD6 GALNT2 GBX1 GCLM GEN1 GMPS GNAI1 GNAS GNG4 GPR137C GPR27 GSK3B GSTM4 GSTP1 GTF3C1 HCCS HCN2 HELZ HHEX HMOX1 HNRNPLL HOMER2 HOXA13 HOXD8 HPCAL1 IFNK IGSF3 IMPDH1 INTS1 IRX5 ITGAV ITPR2 JAK1 JDP2 KCMF1 KCNH8 KCNIP3 KCNK2 KCTD1 KDM7A KIAA0232 KIF1A KLF14 KLHL25 KLHL26 KLRG2 LAMA1 LCLAT1 LDLRAD3 LIG4 LMTK2 LRRC4B LSM5 LYNX1 MADCAM1 MAFB MAN1A2 MAPK1IP1L MAPK9 MECOM MED13L MGA MGMT MIDN MMS19 MOSPD1 MPDU1 MPP3 MRPL14 MRPL16 MTA3 MTERF4 MYB MYOCD NCBP3 NCMAP NCOR2 NDUFAF2 NDUFS8 NEBL NEO1 NIPSNAP2 NKAIN4 NOS1AP ORAI2 P2RX2 PBX3 PDIK1L PFKFB3 PGF PHF24 PIP4K2C PLCE1 PLEKHH2 PMPCA POGK POLI PPM1H PRELID2 PRR5 PSMG3 PSPH PTCHD1 PTPRJ RAB32 RAP1GDS1 RASGRP2 RAVER2 RBM46 RCC2 RELT RFK RGPD5 RNPEPL1 RUFY2 SAMD5 SCARA3 SCD5 SCT SEMA6D SET SGO1 SHB SHLD2 SIAH2 SKA2 SLC6A11 SLC7A2 SMIM19 SOCS2 SOHLH2 SQSTM1 SRXN1 STK24 STK3 SYK SYNGR2 TBCA TCEA3 TGFB1I1 TGIF2 TIPARP TLCD1 TLCD3A TLE2 TMEM132D TMEM151A TMEM187 TP53INP2 TRAF3 TRIM52 TRPV4 TSPAN14 TSPO TUBB6 UBE2E1 UBE2E3 USP39 USP46 UXS1 VEZF1 VPS26A VPS28 VSTM2A WDR5 WIPF1 WIZ WNT16 ZBED1 ZBTB39 ZC4H2 ZCCHC2 ZFPM2 ZNF296 ZNF821
